Paper: PMC4516350
Source: Rummagene, which extracts columns of genes from supplementary tables. Genes are given as human symbols even where the study used another organism, and not in the table's order.

Column: aids-29-1127-s004.xlsx-Healthy_Control-HEALTHY_CONTROL; aids-29-1127-s004.xlsx-Naive-HIV_Naïve; aids-29-1127-s004.xlsx-HAART-HIV_Naïve
Caption: Supplemental Digital Content
Genes (23): IL22 HGF IL17A IL7 IL2 IL5 IL21 IL31 IL18 CXCL1 FGF2 IL27 EGF IL13 KITLG IL15 IL6 BDNF VEGFD CXCL8 CCL2 LIF CCL5
